Paper: PMC3359247
Gene lists read by software from the paper's tables and supplementary files (Rummagene). Names were converted to human gene symbols, whatever the organism studied; row order is not kept.

Column: 1755-8794-5-10.nxml--Gene_Symbol
Caption: genes whose transcript level is correlated with methylation of CpG sites in MSX1 (Table **9**)  Top ten genes whose transcript levels are correlated with methylation of CpG sites in MSX1, CDK2 and GRB10APOECGAKRT6CPAPPAPSG4DCNPSG6CSH1GH2ADAM12CXCL11HLA-DPB1CXCL9GBP4GBP5UBDVCYHLA-DRB3CD3DCETPSHROOM2MESDC1CCDC146VANGL2SCG2STGC3ABHD14BTLL1SOD1INPP5E
Genes (18): IGF1 IGF1R IGF2 IGF2BP1 IGF2BP2 IGF2BP3 IGF2R IGFBP1 IGFBP2 IGFBP3 IGFBP4 IGFBP5 IGFBP6 IGFBP7 INS INSR PHLDA2 PLAGL1

Column: 1755-8794-5-10.nxml--Genes_in_model
Genes (9): CTTN GMDS OSBPL5 PAX3 PSMC3 REG1B RUVBL1 SERPINF1 VPS52

Column: 1755-8794-5-10.nxml--Methylation_Candidate
Genes (5): ASPNAT CDK2 EVPL GRB10 MSX1

Column: 1755-8794-5-10.nxml--Gene_Transcript
Genes (9): APOE ATP6AP1 CDK2 EVPL GRB10 PGRMC1 PRSS21 RCOR1 RGS14

Column: 1755-8794-5-10.nxml--Genes_in_resulting_model
Genes (8): IMPDH2 OSBPL5 PAX3 PSMC3 REG1B RUVBL1 SERPINF1 VPS52

Column: 1755-8794-5-10.nxml--Expression_Gene
Genes (29): ABHD14B ADAM12 APOE CCDC146 CD3D CETP CGA CSH1 CXCL11 CXCL9 DCN GBP4 GBP5 GH2 HLA-DPB1 HLA-DRB3 INPP5E KRT6C PAPPA PSG4 PSG6 SCG2 SHROOM2 SOD1 TLL1 TLNRD1 UBD VANGL2 VCY
